Paper: PMC6019389
Gene lists read by software from the paper's tables and supplementary files (Rummagene). Names were converted to human gene symbols, whatever the organism studied; row order is not kept.

Column: pone.0198476.s006.docx-0-Atom
Caption: MAC alkaloids are shown in S5 Fig, as well as the chemical shift patterns (**S6 Table**)  Epiisopiloturine, epiisopilosine, isopilosine, pilosine and macaubine 13C NMR chemical shifts.Atom labels accordingly to S5 Fig.(DOCX)  Click here for additional data file
Genes (10): C12orf57, C2, C3, C4A, C5, C6, C7, C9, PLAC8, SUPT20H
